Paper: PMC4177372 (part 4 of 4)
Source: Rummagene, which extracts columns of genes from supplementary tables. Genes are given as human symbols even where the study used another organism, and not in the table's order.

Column: 1868-7083-6-18-S5.xlsx-S_4-Unnamed_3
Caption: This analysis yielded 1,8**5**  Additional file 5: Table S4PN-related hypermethylated genes that lack CGIs in their promoters  Click here for file
Genes (1653): AACS, ABCB10, ABCC10, ABCG2, ABL2, ABO, ABR, ACACA, ACAT1, ACBD4, ACBD7, ACE, ACER3, ACOT4, ACOXL, ACP6, ACP7, ACSBG1, ACTB, ACTR10, ACTR3C, ACTR5, ACVR1C, ACVRL1, ADAMTS10, ADAMTS15, ADAMTS4, ADCK5, ADCY10, ADGRA1, ADGRA2, ADGRE1, ADGRG1, ADIPOR1, ADISSP, ADPRHL1, ADRB3, AEBP1, AGK, AGPAT2, AGPAT3, AGTR1, AHCY, AHCYL1, AHSG, AIF1L, AIP, AK1, AKAP12, AKIRIN1, AKNA, AKR1B15, AKT1, ALDH3A1, ALDH3B1, ALDH5A1, ALDH7A1, ALDH8A1, ALG3, ALOX12B, ALPI, ALPK3, ALS2CL, AMBN, AMBP, AMBRA1, AMD1, AMFR, AMHR2, AMN1, ANAPC7, ANGEL2, ANGPT4, ANK3, ANKAR, ANKRD13C, ANKRD16, ANKRD27, ANKRD37, ANKRD49, ANKS1B, ANXA2R, AOC3, AP1S1, AP1S3, AP4B1, APOBEC4, APOC4, APOM, APP, APPBP2, APRT, AQP1, AQP11, AQR, ARAP2, ARF1, ARF6, ARFRP1, ARHGAP1, ARHGAP22, ARHGAP27, ARHGAP33, ARHGAP40, ARHGAP42, ARHGDIA, ARHGEF10L, ARHGEF11, ARHGEF15, ARID3A, ARID3B, ARL14EP, ARL9, ARLN, ARMCX2, ARPIN-AP3S2, ARRDC4, ART1, ASGR1, ASGR2, ASIC2, ASPA, ASPG, ATAD3B, ATF7, ATG2B, ATIC, ATP11B, ATP1B4, ATP2C2, ATP5MC1, ATP5MJ, ATP6V0C, ATP6V0E2, ATP6V1C1, ATP6V1E1, ATP6V1E2, ATP8B3, ATXN1L, ATXN7L1, B3GALT4, B3GALT5, B3GNT4, B4GALNT4, BACC1, BACH1, BAG4, BAIAP2L1, BAIAP3, BBS2, BBS4, BCAR1, BCAR3, BCL2A1, BCL2L14, BCR, BDKRB2, BECN1, BEGAIN, BEND3, BEST4, BGN, BICRA, BLCAP, BLOC1S3, BMERB1, BMF, BMPR1B, BMS1, BMX, BORA, BPHL, BPIFB1, BRAP, BRF2, BRIP1, BRME1, BSCL2, BSPH1, BTBD1, BTBD2, BTN3A3, BTNL8, C10orf62, C11orf16, C11orf58, C12orf42, C12orf56, C12orf76, C16orf54, C1QB, C1QC, C1QTNF6, C1R, C2, C21orf58, C22orf31, C2CD4C, C2CD5, C4BPA, C4orf33, C5AR1, C5orf24, C6orf47, C8orf76, C9orf152, C9orf50, C9orf85, CA2, CAB39, CAB39L, CABP4, CACNA1A, CACNA1H, CACNA2D1, CACNA2D4, CACNB2, CACNB3, CACTIN, CALHM5, CALM1, CALML5, CALML6, CAMKK1, CAMP, CAMSAP3, CAND2, CAPN12, CARNMT1, CASD1, CASKIN2, CASP8, CASP9, CBFA2T2, CBX1, CBX2, CC2D1A, CC2D2B, CCDC122, CCDC126, CCDC149, CCDC167, CCDC175, CCDC18, CCDC197, CCDC30, CCDC32, CCDC33, CCDC43, CCDC62, CCDC88A, CCDC9, CCL24, CCN5, CCNDBP1, CCSER2, CCT6A, CD200, CD300E, CDC14A, CDC25C, CDC27, CDC42BPB, CDC50B, CDCA4, CDH17, CDK5RAP2, CDK5RAP3, CDKL2, CDKN2AIP, CDKN3, CDSN, CEACAM8, CELF3, CELF5, CENPA, CEP43, CEP57L1, CERS2, CFAP20DC, CFAP91, CFHR5, CFLAR, CFTR, CGAS, CGB2, CGB8, CHADL, CHCHD2, CHI3L2, CHMP6, CHN2, CHORDC1, CHP1, CHP2, CHRAC1, CHST8, CIBAR2, CIDEA, CIMIP2A, CIMIP2B, CIROZ, CIZ1, CLBA1, CLCF1, CLCNKB, CLDN5, CLEC10A, CLEC11A, CLEC17A, CLEC2D, CLIC4, CLIP4, CLK1, CLK2, CLK3, CLMB, CLP1, CLPTM1, CLSPN, CMKLR1, CMSS1, CMTM5, CMTM7, CNN1, CNOT1, CNOT10, CNOT6, CNR2, CNTLN, COG1, COG2, COL1A1, COL4A1, COL5A1, COL6A1, COL6A2, COL8A2, COPS3, COPS5, COQ3, COTL1, COX19, COX7A2, COXFA4L3, CPA5, CPA6, CPLANE2, CPLX3, CPSF7, CRB2, CREBL2, CRIPTO, CRTAM, CRTAP, CRX, CRYAA, CRYBB2, CRYBB3, CRYBG2, CSF2, CSF2RB, CST3, CST5, CSTB, CTAGE1, CTRB1, CTSB, CTSV, CYP11A1, CYP11B1, CYP11B2, CYP24A1, CYP2F1, CYP4F3, CYREN, CYTH3, DAAM2, DAPK1, DCLK2, DCPS, DCTPP1, DDI2, DDX19B, DDX21, DDX56, DEMA1, DENND1C, DENR, DEPDC5, DEPDC7, DEPP1, DEUP1, DGCR8, DGKZ, DHDDS, DLG2, DMPK, DMRTB1, DMTN, DNAAF4, DNAH10, DNAH14, DNAJB2, DNAJB6, DNAJC11, DNAJC28, DNAJC5G, DNAL1, DNM2, DOCK1, DOCK6, DOK1, DOLPP1, DPF2, DPY19L1, DPY30, DRC4, DRC9, DSCAM, DSG1, DTNA, DTNB, DUSP14, DUSP2, DVL1, DVL3, DYNC1H1, DYNLL1, DYRK1A, E4F1, EBLN1, ECHDC2, ECHS1, EDAR, EEF1G, EFHD2, EFR3A, EGLN3, EIF2AK1, EIF2S2, EIF3H, EIF4E3, EIF5, EIF6, ELANE, ELMO3, ELOVL5, EMC3, EMC9, EME1, EMP3, ENG, ENGASE, ENKUR, ENO3, ENSA, ENTPD2, ENTR1, EPB41L1, EPG5, EPHB4, EPHX4, EPS8L1, EPS8L3, ERC2, ERF, ERG, ESR2, ESX1, ETFB, ETNPPL, ETS1, EVPL, EVPLL, EXOSC10, F7, FAF1, FAF2, FAM120B, FAM131B, FAM135A, FAM151A, FAM151B, FAM161A, FAM163A, FAM167A, FAM178B, FAM181A, FAM186B, FAM20A, FAM228B, FAM234A, FAN1, FANCA, FANCI, FASLG, FBF1, FBLIM1, FBRSL1, FBXO22, FBXO44, FBXW11, FBXW12, FCER2, FCGR2A, FCGRT, FCN2, FCRL1, FCRL6, FDXR, FERMT1, FETUB, FGF1, FGFR4, FHDC1, FLNA, FLVCR2, FNDC7, FOXD1, FOXK2, FRMD1, FRMD6, FRMPD1, FRRS1, FRS2, FTH1, FUT3, FUT7, FXYD2, FYB1, FYN, G3BP2, GAB1, GAB2, GABRR2, GAK, GAPVD1, GAS7, GAST, GATA1, GCC2, GCFC2, GDE1, GDPD2, GEMIN6, GET1, GFM2, GH2, GHRL, GIMAP7, GIPC2, GIPC3, GJA1, GJA4, GJB2, GJC2, GK5, GLB1L2, GLI4, GMNN, GMPR, GNA15, GNAT1, GNB1, GNG4, GNG5, GNPDA1, GNRH2, GNS, GOLGA8B, GOLM2, GP5, GPATCH2, GPBAR1, GPBP1, GPHA2, GPR137, GPR148, GPR152, GPR157, GPR25, GPR3, GPR55, GPRC5A, GPSM1, GPT2, GRIK4, GRIN1, GRIN3B, GRM4, GSAP, GSN, GSTA4, GTF2H4, GTF3A, GTF3C6, GTPBP3, GTSE1, GTSF1, GUCA2A, GUCA2B, GUK1, GXYLT1, GXYLT2, H2AC8, H2BC11, H3C11, HACD3, HAGHL, HAND1, HAPLN4, HAUS6, HCN2, HCRTR1, HDHD5, HECTD3, HELB, HERC4, HERPUD1, HEY1, HGFAC, HHEX, HIF3A, HIGD1A, HIPK3, HJURP, HMGCL, HMHB1, HMOX2, HNRNPM, HOGA1, HOOK1, HPCAL1, HPS6, HSD17B11, HSD17B3, HSPA1B, HSPA9, HSPB2, HSPB8, HSPBAP1, HSPG2, IAH1, ID1, IFI27L2, IFIT5, IFITM1, IFITM5, IFRD2, IFT22, IFT38, IFT74, IGLL5, IKZF3, IL18BP, IL1R2, IL22RA1, IL33R, IL4, ING1, INTS4, IPO11, IPO13, IPO4, IPO5, IQSEC1, IRF6, IRGM, ISCA1, ISX, ISYNA1, ITGA3, ITGA8, ITGB2, ITIH3, ITPRIPL2, IVNS1ABP, JAG2, JCHAIN, JDP2, JPH4, KANSL3, KCNE1, KCNIP3, KCNK4, KCNQ1, KCNQ3, KCNU1, KCP, KDM7A, KHDC1L, KHDC3L, KHDRBS1, KIF22, KIF25, KIF27, KIF6, KIF7, KIR2DL4, KISS1, KLF16, KLHDC4, KLHL14, KLHL38, KLHL9, KNCN, KRABD2, KRAS, KRCC1, KRT14, KRT16, KRT17, KRT33A, KRT37, KRT5, KRT8, KRT80, KRTAP10-1, KRTAP10-12, KRTAP10-5, KRTAP13-1, KRTAP19-3, KRTAP4-2, KRTAP5-11, KRTAP5-4, KRTAP6-2, KRTDAP, KXD1, L2HGDH, LAD1, LAG3, LCN1, LCN12, LCN8, LCP2, LCTL, LDHB, LDHC, LDLRAD1, LEMD3, LENEP, LFNG, LGALS1, LGALS7B, LHX3, LHX6, LIF, LILRA4, LILRA5, LILRB4, LILRB5, LIMA1, LIMS2, LIPE, LIPH, LLPH, LMAN1L, LMOD1, LOC728743, LONP2, LOXHD1, LOXL4, LPCAT2, LPP, LRFN3, LRIT1, LRP4, LRRC27, LRRC47, LRRC74A, LSM1, LSM11, LSM2, LSM7, LUZP4, LYSET, MAB21L3, MAD1L1, MAD2L2, MAGEA11, MAGI1, MAK16, MALT1, MAMDC2, MAML1, MAN2A2, MAP2K3, MAP2K6, MAP3K10, MAP3K15, MARK2, MATK, MATN1, MATN4, MBNL1, MC4R, MCFD2, MCM10, MCM7, MDK, MED1, MED18, MED22, MED30, MED7, MEIOB, MEOX1, MET, METAP1, METRNL, MFAP3L, MFSD2B, MGAT5B, MICAL3, MICALL2, MICU2, MIDN, MINAR2, MINDY1, MIP, MKRN1, MLC1, MLX, MMAA, MMEL1, MMP2, MMP28, MNS1, MOGAT2, MORN4, MPEG1, MPHOSPH8, MPP2, MREG, MRPL23, MRPL36, MRPL48, MRPL53, MRPS17, MRPS22, MRPS25, MS4A15, MSR1, MST1R, MT1B, MT4, MTA1, MTAP, MTCL2, MTERF4, MTMR11, MTNAP1, MXD1, MYADM, MYCT1, MYH1, MYH6, MYL12A, MYL3, MYL6B, MYLK, MYLK3, MYO15A, MYO18A, MYO7A, MYOM2, MYPN, MYSM1, NAA10, NACAD, NADK2, NAE1, NAF1, NAGPA, NANOS1, NAT10, NAV2, NBR1, NCAM1, NCBP3, NCOA7, NCR1, NDE1, NDST1, NDUFA11, NDUFA13, NDUFAF1, NDUFB10, NDUFB4, NDUFS2, NDUFV1, NDUFV3, NECAP2, NEDD9, NEK6, NELFA, NEUROD6, NGEF, NGFR, NICN1, NINJ2, NIP7, NKPD1, NKX3-1, NLRC3, NLRC4, NLRP14, NLRP3, NOB1, NOD1, NOL10, NOL11, NOL3, NOL8, NOP9, NOS2, NPC1L1, NPFFR2, NPM2, NPRL2, NR2C2AP, NR2E3, NRBF2, NRGN, NRM, NSUN4, NTN1, NTN5, NUBPL, NUDT5, NUP214, NXNL2, OAF, OAT, OBP2A, OBSCN, OCA2, ODF1, ODF4, OGFOD1, OLFM1, OLFML3, OR10AG1, OR10H5, OR11H4, OR12D2, OR13C3, OR13C8, OR14I1, OR1F1, OR1L1, OR2A25, OR2AE1, OR2Z1, OR4B1, OR4D2, OR4D6, OR51Q1, OR52W1, OR5AP2, OR5D18, OR5W2, OR6B1, OR6C70, OR6N2, OR6X1, OR7C2, OR8S1, OTOA, OTUD3, OTUD4, P2RY6, PABPC1, PABPC1L, PACSIN2, PADI2, PAIP2, PAK4, PALM2AKAP2, PAPSS2, PAQR6, PARP10, PATL1, PBK, PBX3, PCARE, PCBD2, PCBP4, PCGF1, PCMT1, PCP4, PCYT1A, PDCD2L, PDE11A, PDE4A, PDE4B, PDIA6, PDLIM5, PDS5A, PEBP1, PECAM1, PELI1, PEMT, PER2, PES1, PEX11G, PEX6, PFDN1, PFDN5, PGAM1, PGAP2, PGC, PGCKA1, PHACTR4, PHB1, PHC3, PHF13, PHF2, PHF21B, PHGR1, PHLDA3, PHRF1, PHYHD1, PI16, PIAS3, PIAS4, PIDD1, PIEZO1, PIGB, PIK3R1, PIK3R5, PINLYP, PIP5K1C, PIP5KL1, PITPNM2, PKNOX1, PLA2G2F, PLA2G4D, PLA2G4E, PLA2G5, PLAAT2, PLAC9, PLBD1, PLBD2, PLCB2, PLCG2, PLCH1, PLEC, PLEKHA1, PLEKHA6, PLEKHG5, PLEKHG6, PLIN4, PLPP4, PLPPR2, PLTP, PLXNA1, PLXNB1, PLXND1, PMF1-BGLAP, PNKD, PNMA5, PNMT, PNN, PNO1, PNRC1, POC5, PODN, POFUT3, POLA2, POLB, POLL, POLR2E, POMGNT1, POMK, POTEF, POU2F3, PPAN-P2RY11, PPARG, PPCDC, PPFIA1, PPP1R14C, PPP1R18, PPP1R3B, PPP2R5D, PPP4C, PPP4R1, PPWD1, PRCC, PRCD, PRELID2, PREPL, PRKAA1, PRKAB1, PRKACA, PRKAR1B, PRKCZ, PRKG2, PRMT3, PRMT5, PRND, PRPF6, PRPF8, PRPS1, PRPSAP2, PRR11, PRR14L, PRR5, PRSS3, PRTN3, PRX, PSAP, PSKH1, PSMB6, PSMB8, PSMB9, PSMC3, PSMC4, PSMD12, PSMD6, PTAR1, PTH1R, PTPN11, PTPN12, PTPN14, PTPN6, PTPN9, PTPRCAP, PTPRH, PUM1, PYCR1, QPCT, RAB11FIP3, RAB17, RAB1A, RAB24, RAB25, RABAC1, RABEP2, RAD18, RAD50, RAD54L2, RAD9A, RAET1E, RALGAPA1, RALGDS, RAMP1, RANBP10, RAPGEF5, RARA, RASAL2, RASGRP3, RASGRP4, RASIP1, RASL10A, RASSF3, RAX2, RBFOX2, RBIS, RBL1, RBM14, RBM4, RBM42, RBM47, RBM6, RBMY1F, RCAN3, RCCD1, RCOR1, RDH12, REEP1, REEP4, RELT, REM2, RETREG1, RFK, RFWD3, RGCC, RGS13, RGS14, RGS17, RGS3, RHBDD1, RHBDF2, RHBDL2, RHOBTB2, RHOD, RHOQ, RIN1, RIPOR1, RIPOR2, RMC1, RMND5B, RNASE10, RNASEH2B, RNASET2, RNF121, RNF145, RNF2, RNF20, RNF207, RNF223, RNF224, RNF26, RNF34, RNF8, RNFT1, ROBO1, ROBO4, ROMO1, RP1L1, RPAP1, RPE65, RPL24, RPL31, RPL35A, RPS10-NUDT3, RPS21, RPS6KC1, RPS6KL1, RPS9, RPUSD3, RRAGC, RRP36, RTN4RL1, RTP3, RXFP1, RXRA, S100A3, S100A4, S100A6, SACK1H, SAMD14, SAMD3, SARDH, SBF1, SBK3, SBNO2, SBSN, SCD5, SCGB2A1, SCGB2A2, SCGB3A2, SCIMP, SCN10A, SCN11A, SCN4B, SCNN1A, SCRN1, SCUBE1, SDHAF2, SDR16C5, SEL1L3, SEMA3F, SEMA3G, SEMA4A, SEMA5B, SENP7, SERPINA6, SERPIND1, SERPINE1, SETD6, SF3A3, SGCA, SGK2, SGMS2, SGTB, SH2B2, SH2D2A, SH2D4B, SH2D7, SH3BP2, SH3TC1, SHBG, SHKBP1, SHLD1, SHROOM4, SHTN1, SIGIRR, SIGLEC10, SIGLEC12, SIRAL2, SIRT5, SIX4, SLC11A2, SLC13A3, SLC15A4, SLC16A13, SLC16A5, SLC16A8, SLC17A1, SLC17A9, SLC22A13, SLC22A31, SLC22A7, SLC23A2, SLC25A10, SLC25A35, SLC25A43, SLC25A47, SLC25A48, SLC25A52, SLC28A3, SLC2A9, SLC30A8, SLC31A2, SLC34A2, SLC35A1, SLC35B1, SLC35F5, SLC35G3, SLC37A2, SLC39A7, SLC39A8, SLC3A1, SLC47A2, SLC66A3, SLC67A1, SLC67A2, SLC7A11, SLC7A2, SLC9A8, SLC9B1, SLCO2B1, SLITRK3, SLK, SLURP1, SMAD3, SMG1, SMG6, SMTN, SMYD4, SNAI3, SNCA, SNCG, SNRK, SNX12, SNX3, SOFU1, SORBS1, SORBS2, SOX5, SP3, SPART, SPAST, SPATA2, SPATA24, SPEF1, SPG7, SPINT2, SPIRE2, SPMAP1, SPMIP2, SPNS2, SPON2, SPPL2A, SPRED2, SPTLC1, SRARP, SRPX2, SRSF9, SRXN1, SSR1, SSX1, SSX5, ST14, ST6GAL2, ST6GALNAC1, ST7, STAC3, STAG1, STAR, STARD13, STARD4, STARD8, STEEP1, STK24, STK25, STMN1, STOML1, STOML2, STON1-GTF2A1L, STPG3, STXBP1, STXBP6, SULT2B1, SUMO1, SUPT5H, SUSD5, SVBP, SYCE1L, SYN3, SYNE4, SYNGR2, SYT1, SYT6, SYT8, TAAR5, TAF2, TAGLN, TAL2, TAOK1, TARBP2, TARDBP, TAS1R1, TAS1R2, TASL, TBC1D10C, TBC1D4, TBC1D9B, TBCE, TBCEL, TBR1, TBX6, TCAP, TCF4, TCOF1, TDRD6, TEAD4, TECPR2, TEF, TEKT4, TEKTL1, TENM3, TERF2IP, TET2, TEX22, TEX35, TFR2, TGFBR3, TGFBR3L, TGIF1, TGM6, TGM7, THEMIS2, THOC7, THTPA, TIE1, TIGD4, TIMELESS, TIMM50, TIRAP, TJP1, TJP2, TLCD3A, TLNRD1, TM4SF1, TMBIM4, TMC1, TMC4, TMC5, TMED3, TMEM102, TMEM119, TMEM120A, TMEM121B, TMEM150B, TMEM161A, TMEM179, TMEM184A, TMEM184B, TMEM184C, TMEM205, TMEM218, TMEM229B, TMEM234, TMEM238L, TMEM242, TMEM270, TMEM31, TMEM35A, TMEM40, TMEM41B, TMEM54, TMEM70, TMEM72, TMEM92, TMF1, TMIGD2, TMPRSS13, TMPRSS6, TMSB4Y, TMT1B, TNFRSF10B, TNFRSF18, TNFRSF19, TNFSF12-TNFSF13, TNFSF13, TNIK, TNIP2, TNNT2, TNPO2, TNS4, TOGARAM2, TOMM22, TOR2A, TOR3A, TP53, TP53I3, TRAF1, TRAIP, TRAPPC14, TRAPPC3L, TRAPPC5, TRAPPC6B, TREM1, TRIM2, TRIM61, TRIM65, TRIP6, TRNT1, TRPM1, TSEN54, TSFM, TSPAN10, TSPAN3, TSPAN32, TSPAN4, TSPAN5, TSR1, TTC1, TTC16, TTC34, TTC5, TTLL1, TTLL13, TTLL3, TTLL6, TTYH2, TUB, TUBGCP3, TUBGCP6, TULP3, TUNAR, TYMS, UBE2L6, UBE3A, UBIAD1, UBL5, UBXN10, UBXN6, UCHL1, UCMA, UFC1, UFSP2, UGGT1, UGT8, UMODL1, UNK, UPK1B, UQCC3, URM1, USP5, UTP25, UVSSA, VANGL2, VARS2, VASN, VAT1, VIPAS39, VPS37B, VRTN, VSIG10, VSTM1, VTCN1, VWA2, VWF, WASHC3, WDR49, WDR55, WDR72, WDR83, WDR88, WDR89, WDTC1, WIPI1, WNT5B, WWC3, XIAP, XPO5, XYLT1, YIF1B, YIPF6, YOD1, YWHAG, ZBTB20, ZBTB21, ZBTB32, ZBTB4, ZBTB49, ZC3H12B, ZC3HAV1L, ZC4H2, ZCCHC14, ZDHHC3, ZFYVE27, ZKSCAN5, ZMIZ2, ZMYM1, ZNF136, ZNF143, ZNF239, ZNF253, ZNF260, ZNF268, ZNF365, ZNF382, ZNF385C, ZNF391, ZNF398, ZNF407, ZNF408, ZNF418, ZNF438, ZNF442, ZNF444, ZNF467, ZNF48, ZNF483, ZNF487, ZNF492, ZNF512, ZNF514, ZNF517, ZNF555, ZNF558, ZNF574, ZNF584, ZNF585B, ZNF597, ZNF621, ZNF623, ZNF653, ZNF699, ZNF721, ZNF728, ZNF738, ZNF746, ZNF76, ZNF763, ZNF766, ZNF782, ZNF846, ZNF865, ZNF878, ZNHIT3, ZNRF1, ZNRF4, ZP3, ZSCAN20, ZUP1, ZW10

Column: 1868-7083-6-18-S17.xlsx-S_16-Unnamed_3
Caption: DMR genes (30 genes, 2.9% of all the PN-related hypermethylated DMR genes) (Additional file **17**)  Additional file 17: Table S16PN-related hypermethylated genes (loci) recovered by both methylCap-seq and microarray 244 k chip  Click here for file
Genes (24): ACTG1, ARNT2, BEX3, CELF4, DNAJA4, GPC4, HOXB13, IRS2, LRFN2, LYRM4, MCF2L, MTRR, NPHS1, ONECUT2, PNLIPRP2, PPP1R1B, PRDM16, RTN4RL1, RUSC1, SAMD11, SLC16A5, SLC25A53, SLC44A2, TMEM259
